Paper: PMC9161486
Gene lists read by software from the paper's tables and supplementary files (Rummagene). Names were converted to human gene symbols, whatever the organism studied; row order is not kept.

Column: 13046_2022_2380_MOESM2_ESM.xlsx-Table_12-Z-scores_of_LFQ_intensities_for_the_E2F1_targets_heatmap_Figure_4c
Caption: siRNAs purchased from siTOOLs Biotech (Planegg, Germany) were used at a final concentration of **2**  Additional file 2 : Supplementary Table 1. miRNA mimics and siRNAs. Supplementary Table 2. Cloning Primers. Supplementary Table 3. qPCR Primers and Probes. Supplementary Table 4. Antibodies. Supplementary Table 5. Luciferase Assay Buffers. Supplementary Table 6. isomiR Differential Expression Analysis. Supplementary Table 7. pre-miR-183 overexpression levels in stable cell lines. Supplementary Table 8. Statistical Analysis of Fig. 3d-f. Supplementary Table 9. MassSpec Raw Data (LFQ, non-imputed). Supplementary Table 10. MassSpec ranked expression files used for GSEA. Supplementary Table 11. GSEA results comparing protein expression between isomiRs and controls and using the MSigDB Hallmark gene set collection. Supplementary Table 12. Z-scores of LFQ intensities for the E2F1 targets (heatmap, Fig. 4c). Supplementary Table 13. Results of Fisher's exact test. Supplementary Table 14. Target Prediction results. Supplementary Table 15. TCGA-BRCA and METABRIC mRNA and miRNA expression data and activation scores for selected genes and miRs. Supplementary Table 16. GSEA results comparing gene expression from TCGA and METABRIC patient data based on expression of isomiRs of miR-183-5p of miR-183-5p in METABRIC
Genes (28): MCM4 PRIM2 SMC4 DNMT1 LMNB1 PLK1 BUB1B DIAPH3 MLH1 NAP1L1 DUT MCM7 TRA2B HELLS MCM2 RPA1 TRIP13 AURKA MSH2 RFC2 LIG1 TK1 NCAPD2 MCM3 NUP205 MCM6 RRM2 MCM5
